Paper: PMC11289042
Source: Rummagene, which extracts columns of genes from supplementary tables. Genes are given as human symbols even where the study used another organism, and not in the table's order.

Column: 432_2024_Article_5881.nxml-Table_1-Nucleoporins
Genes (8): NUP133, NUP43, NUP98, NUP85, NUP37, SEC13, NUP160, NUP107

Column: 432_2024_Article_5881.nxml-Table_2-Nucleoporins
Genes (6): GLE1, NUP98, NUP62, NUP88, RAE1, NUP214

Column: 432_2024_Article_5881.nxml-Table_3-Nucleoporins
Genes (6): NUP93, NUP205, NUP155, NUP58, NUP54, NUP188

Column: 432_2024_Article_5881.nxml-Table_4-Nucleoporins
Genes (7): ZC3HC1, NUP50, TPR, NUP153, NUP210, NDC1, POM121
